Source: Rummagene, which extracts columns of genes from supplementary tables. Genes are given as human symbols even where the study used another organism, and not in the table's order.

Genes (23): TRIM63, LAMA2, DLG1, CACNB2, MYBPC3, KCNE1, JUP, PKP2, CACNA1C, TRPM4, CACNA1S, SCN9A, SCN5A, KCNH2, DSP, SCN10A, KCNJ5, TNNI3K, DCHS1, PSEN1, KCNQ1, VCL, CASQ2
Column: ijms-26-01200.nxml-Table_3-Gene

Paper: PMC11818934
